Gene lists read by software from the paper's tables and supplementary files (Rummagene). Names were converted to human gene symbols, whatever the organism studied; row order is not kept.

Genes (67): GOLM1, TPK1, EFHC2, BCKDHB, EIF2B2, SKA1, MEI4, FANK1, SETBP1, PKN1, GTF2B, ZNF630, IBTK, BLOC1S5, GLDN, SMC1A, MYBL2, LIPC, ZNF41, PHF8, CHDH, BCAR3, NFATC4, BMPER, TOX2, CPSF7, GCNT3, SRPX, ESYT2, CENPV, PDZD11, KCNG1, BRWD3, SIN3B, STOX1, EDA, KCNJ3, SOD1, BANK1, ANTXR2, IGF2BP2, GRIA1, TLN2, ZGLP1, BMP6, PRKG2, HNF4A, TRAPPC9, HERC1, ARHGEF9, SSBP2, DDX21, NUP214, PRDM8, IGF2R, FCRL3, EFNB1, DDB1, THSD7B, TRAF3IP2, RGN, SERINC3, CHRDL1, CEP57L1, INSC, CD109, L3MBTL1
Column: pone.0159212.s001.xlsx-Tabelle1-Unnamed_7
Caption: revealed at significance levels of negative log 10 of p value > 5 (See: **S1 Table**)  Results of single-marker genome-wide association analyses for 12 haematological traits.List of significantly associated SNP markers at NegLog10 (p-value) > 5 obtained by single-marker analysis. Haematological traits, marker name, chromosome, position according to Pig Genome Annotation 10.2, major/minor allele, % variance explained, p-value (NegLog10), positional candidate gene.(XLSX)  Click here for additional data file

Paper: PMC4951017
